Gene lists read by software from the paper's tables and supplementary files (Rummagene). Names were converted to human gene symbols, whatever the organism studied; row order is not kept.

Genes (178): CNTN2, TRIM74, TAPBP, KRTAP9-9, GPR45, FFAR2, SNX24, GARIN4, PGRMC1, OR2J2, ZPBP, TBX10, TSPAN16, P2RY11, VAV3, RNF148, RASGEF1C, SLC5A9, NR2E1, NLGN3, ABT1, RBPJL, HIF3A, GPR88, KLK7, ABCG4, GRP, SEC14L4, BRD8, GGT5, MYOZ1, CFC1, PAFAH1B2, GNG7, ANGPT4, COXFA4L3, PIGN, NLGN4X, PKD1L1, SNTG2, WFDC5, ESAM, IFNGR2, NXF3, TNFRSF13C, ATG9B, SDK1, NBPF14, HAO1, TXNL1, SH2D4B, INSL3, PGLYRP1, ADAM7, NCF1, WDR44, RBM7, CACNA1E, NRGN, RELCH, TANK, CYP2U1, CARD11, PEX10, DCUN1D5, KLC3, FETUB, KRTAP12-1, RAX, MYH2, PDE6B, BMP10, SIGLEC11, MAU2, CASP14, ATP2B3, CD8B, ANKRD10, UROC1, RASGRP4, RARS1, FLT3LG, ZXDC, PRKCQ, ABRA, HAT1, SCN5A, GDAP1L1, PIM1, ASIC4, TXNDC2, GALR2, SLC32A1, HBD, KIR2DS4, DNAJC3, GIMAP6, HSPBAP1, LMX1A, IFNA21, ZW10, FKBP5, RNF183, EBF2, CEP192, DRC11, CIDEA, STYK1, SDR9C7, GPR35, GGA1, DNASE1L3, GABBR2, NPY5R, SELENOT, POMT2, PRKCG, SLC25A1, CELF5, RNF112, MSANTD4, CFAP74, CABP1, NGB, MATN2, KCNJ5, CHRNB1, S100A7, FSHR, CACNG2, MED17, FCAMR, UBE2B, ZBTB40, SERP1, DGKE, USP29, MBD1, ARR3, TFAP2E, DDN, DIAPH1, POU1F1, CSDC2, SCAF4, CIMAP1A, ASCL3, CYP17A1, CDH4, CEP164, ZPR1, SDS, DCST1, GTPBP10, GEMIN8, HMCN2, FKBP6, AFF1, APBB1IP, GSDMC, FAM90A1, NLRP5, GOT1, ZNF502, SNX20, LCOR, CHRNA4, CISH, OGT, CEACAM8, NR1H4, OTP, LST1, PTS, CBL, ZFR2, EIF3L, PIK3R5
Column: pone.0046518.s008.xlsx--GENE_SYMBOL
Caption: genes differentially expressed between GDC-0941-sensitive and GDC-0941-resistant tumor cell lines with a P value<0.01 (**Table S2**)  221 genes most differentially expressed between GDC-0941-sensitive and GDC-0941-resistant tumor cell lines ( P value<0.01). (XLSX)  Click here for additional data file

Paper: PMC3460918
